Paper: PMC8098074
Gene lists read by software from the paper's tables and supplementary files (Rummagene). Names were converted to human gene symbols, whatever the organism studied; row order is not kept.

Column: KMAB_A_1917484_SM6854.docx-3-Ligand
Caption: Supplemental Material  Click here for additional data file
Genes (14): CCL22 CCL19 CXCL8 CCL3 CCL25 CCL1 CCL2 CXCL12 CCL20 CXCL13 CXCL11 CCL13 CXCL16 CCL27

Column: KMAB_A_1917484_SM6854.docx-3-RECEPTOR
Caption: Supplemental Material  Click here for additional data file
Genes (19): ACKR3 CCR10 CXCR2 CCR8 CXCR1 CCR6 CX3CR1 CCR9 CXCR3 CCR5 CXCR6 CCR1 CCR2 CCR3 CXCR5 XCR1 CCR7 CCR4 CXCR4
